Gene lists read by software from the paper's tables and supplementary files (Rummagene). Names were converted to human gene symbols, whatever the organism studied; row order is not kept.

Genes (88): ABCG4, ABCG8, AR, ARHGEF4, ARL4D, ATF3, BMP6, C3orf18, CADM2, CALD1, CFL2, CNTNAP3, COL19A1, CPEB1, CSRP1, CYBRD1, DAAM2, EHD3, EPB41L3, EPHA7, FAM234A, FAT3, FERMT2, FGL2, FKBP5, FOXF1, FOXF2, FRMPD4, G6PC1, GCNT4, GPR155, GRHL1, GRIN2A, ID4, IRF4, KAT2B, KCNB1, KCNMB1, KIT, LRP1B, MAPK4, MEIS1, MFAP5, MICU3, MXD1, MYH11, MYLK, MYOCD, NAP1L2, NAP1L5, NBEA, NIPAL4, NPTX1, NR4A3, P2RY2, PCDH10, PDZD4, PIM1, PLCXD3, POPDC1, PPP1R3C, PRKAR2B, PRUNE2, PTGDR2, RBM20, RBM24, REEP1, RHOB, RNF150, SASH1, SLC16A9, SLC28A1, SLC6A4, SVIL, SYNM, SYNPO2L, TGFB1I1, TMEM100, TMEM196, TMEM25, TNS1, TP63, TSC22D3, TXNDC5, UBE2QL1, USP2, ZBTB16, ZNF185
Column: 8886897.f1.docx-0-Node2
Caption: Supplementary Table 1: the genes involved in ceRNA network  Click here for additional data file

Paper: PMC8479203
